Paper: PMC12551600
Gene lists read by software from the paper's tables and supplementary files (Rummagene). Names were converted to human gene symbols, whatever the organism studied; row order is not kept.

Column: v1.xml-Table_3-Gene
Genes (9): HSPA4, HLA-A, GLB1L2, GLB1L3, XCL2, FAM90A1, PDE4DIP, SRCIN1, PLA1A
